Gene lists read by software from the paper's tables and supplementary files (Rummagene). Names were converted to human gene symbols, whatever the organism studied; row order is not kept.

Genes (11): CYP19A1 PDE4A VDAC1 PRDX5 CATSPER4 CLU MYC DNM1 ACRBP AKAP3 CABYR
Column: 12864_2018_Article_5132.nxml--Target_gene
Caption: miRNAs and their targets may be associated with sperm capacitation. CATSPER4, the target of miR-151-**3**  The miRNAs and their targets involved in signaling pathways and process of capacitation in boar spermPDE4AAKAP3VDAC1CATSPER4PRDX5DNM1CLUCYP19A1MYCPSPICABYRACRBP

Paper: PMC6180635
